Paper: PMC10551865
Source: Rummagene, which extracts columns of genes from supplementary tables. Genes are given as human symbols even where the study used another organism, and not in the table's order.

Column: Supplementary_Data2.xlsx-hsa-miR-99a-3p-Unnamed_0; Supplementary_Data2.xlsx-hsa-miR-99b-3p-Unnamed_0
Caption: compared with healthy tissues. The DEGs potentially regulated by these miRNAs are listed in **Table SII**  Supporting Data
Genes (21): FGFR3, AP1AR, GMPS, CDC50A, TAOK1, AGO2, FKBP5, SLC44A1, MBNL1, PPP1CB, CEP85, SMARCA5, PI15, NIPBL, GRHL1, BMPR2, IGF1R, CTDSPL, DESI2, ICMT, LRRC8B

Column: Supplementary_Data2.xlsx-hsa-miR-208a-3p-Unnamed_0; Supplementary_Data2.xlsx-hsa-mir-208b-3p-Unnamed_0
Caption: compared with healthy tissues. The DEGs potentially regulated by these miRNAs are listed in **Table SII**  Supporting Data
Genes (55): HNRNPC, KPNA3, ENAH, USP47, MEIS1, MED13, RYBP, CCDC71L, DDX3X, EIF5, SHCBP1, TACC1, E2F3, TRIM13, CISD2, EBF1, CDC6, CDC27, PRKAR1A, INSIG1, YBX1, SRPK2, EML4, CREBZF, ZDHHC2, RANBP9, DYRK2, SYAP1, IRX5, TSHZ2, ABI1, FKBP5, QKI, PTPRG, RAB5C, BHLHE41, PPP6C, AGO3, HNRNPA2B1, MICOS10, SNX2, SOX4, RNF114, CHD9, HOXD9, H2AZ1, EIF3J, KIF5B, UBE2V2, MTF2, PHLDA2, PPM1D, FAXC, CDCA4, USP24

Column: Supplementary_Data2.xlsx-hsa-miR-410-3p-Unnamed_0
Caption: compared with healthy tissues. The DEGs potentially regulated by these miRNAs are listed in **Table SII**  Supporting Data
Genes (165): TMEM108, HACD2, ZNF146, BMPR2, HMGB1, STRN, PTGFRN, ABLIM3, CDH11, CEP43, PCNP, ZBTB20, PARD3B, RPS6KA3, SLC71A1, CDK19, MDN1, NTN1, XIAP, CASK, APPBP2, MAPK1, ZC3H6, BHLHE40, TTYH3, MATR3, ACVR1C, GFPT1, NUDT21, ELOA, ZNF207, RDX, CYBRD1, DIMT1, FMNL2, C1orf21, OSBPL3, UBE2I, SNX2, PRKAR2B, DCAF7, NR2F2, CCNA2, QKI, ITCH, AGPAT5, OSBP, UBE2H, SERTAD4, ETV6, SMAD7, RGMB, ETV5, PRIMA1, FOSB, KRIT1, STAT3, UBE2B, SLC2A1, BTF3L4, DNAJC19, RASAL2, ANKRD12, CDS2, ARFIP1, SIRAL1, SAR1B, NUP35, NFIB, HDIP1, CTDSPL2, TNPO1, MCAM, TM4SF1, PLXDC2, HNRNPU, TIGAR, DEK, MCFD2, HSPA4L, NUFIP2, MMP14, FBXL20, RAI14, AKIRIN1, BEND3, SNX27, CRK, MSL2, CPSF6, TRPC1, TBX5, AGO3, NRXN3, UBXN7, IFRD1, DEPDC1, KIT, ZFAND5, CBFB, TMEM106B, RAP1A, KLF6, TGFBR2, KLHL29, DPYSL2, IPO7, RNF150, ERO1A, SERBP1, TENT2, NAA35, GSK3B, EMC2, ARMC8, BRD7, SLC25A3, CPEB4, LIN7C, CNKSR3, PCSK5, KDM3A, RCOR1, NDFIP2, MXD1, MAPRE2, MYNN, AHCTF1, MEX3D, HLF, G3BP1, CD47, PLAGL2, PCNX1, USP1, IRS1, ARFGEF2, MED13, TMTC1, RGS16, NOL7, MTDH, USP6NL, MCMBP, TMEM158, TMED4, SLC44A1, COX20, CHD7, GUCY1A2, RHEB, VANGL2, FGFR3, TRAPPC3, B4GALT4, MAP3K3, UBE2W, TMEM64, BTG3, DNMT3A, SH3GLB1, CBX3, FOXQ1, GTF2B, PTEN

Column: Supplementary_Data2.xlsx-hsa-miR-495-3p-Unnamed_0
Caption: compared with healthy tissues. The DEGs potentially regulated by these miRNAs are listed in **Table SII**  Supporting Data
Genes (276): UHMK1, ZFAND3, BTF3L4, SMIM7, ZFHX4, G3BP1, THSD7A, PTEN, RPS6KA3, RPRD1A, ABCE1, WNK1, POLR1C, GMFB, TMEM43, CDCA2, FAM43A, SHMT2, HIPK1, CEP57, RAB2A, HNRNPU, PPP1CB, TPD52, RBM12, ZNF703, CPSF6, MYO10, MMP14, ZNF148, IRS1, PEX13, NUCKS1, CEP43, EIF5A, PDE7A, U2SURP, GPD1, RCN2, HMGB1, RNF114, PER2, HMGCR, HNRNPH1, SPARC, RHEB, DCLRE1B, TIMP4, XIAP, PTP4A1, UBE2Z, GMPS, YPEL2, PPP2CA, BHLHE41, NUP37, BUB1, EMP2, LRIF1, CDC73, TMEM65, PTPRG, PCLAF, RBM28, DICER1, CHD7, GRSF1, DAG1, HYCC2, TM9SF2, USP38, AGFG1, RNF150, THRB, KDM4A, ILF3, PRKAR1A, WASHC4, SLAIN2, ASPNAT, PRICKLE1, CKAP4, TMED2, SZRD1, DDIT4, ZBTB21, TXNRD1, ATP6V1C1, CDH1, DSTN, PRELID3B, LHX6, PLAGL2, DDX3X, SENP5, FBXO28, CDC6, CRTAP, CISD2, BCAP29, ZC3H15, CBX5, UBE2Q1, PSME3, CEP85, MSX1, E2F3, SEL1L, MAOA, UBA6, NRXN3, RAB10, PSMA5, SDC2, TMEM132C, BCL2L1, RASA1, NUP155, CDK6, QSER1, MYLK, PDCD10, TTPAL, ATP7A, TWF1, KDM5B, FAM199X, MFHAS1, CDCA7, NETO2, TRIM13, HSPA4L, ARIH1, MGAT2, DEDD, STRBP, GSE1, TENM2, TBX15, TMEM273, PRUNE1, SSX2IP, EFCAB14, RAP1A, SLF2, ZNF207, AP1G1, RASD2, ZBTB20, STAG2, STRN, APPBP2, CYLD, FKBP5, MCMBP, MIA3, PAK3, EZR, CNKSR3, LCLAT1, PEG3, ERO1A, RNF8, RSKR, MED14, DYRK2, BZW1, CELF1, HNRNPF, CDK1, PLXNA4, HSPA4, FOXK2, RAN, SSR1, PRICKLE2, ZNF281, SP1, SLC44A1, DNMT3A, IVD, ZBTB10, ELAVL1, NUFIP2, TNFRSF21, HSP90AA1, ISCA2, CD164, TSC22D2, CBX2, FOSL2, PI15, FXR1, AP3M1, SUPT16H, YTHDF3, POLDIP3, NFYB, SMAD9, PAK2, INSIG1, HSPA13, PRKX, DIS3, SRSF1, PTPRF, RCOR1, RBFOX2, NFIB, C6orf62, NDC1, SRSF10, IRF2BP2, SLC25A32, PGR, UBE2N, EHF, JADE1, PDLIM5, RBPMS2, BCLAF1, GABBR2, HMGCS1, ARFGEF2, ACTR3, TESC, KLHDC10, PHF19, C1orf21, CBX4, CAND1, TUBB, ZFAND5, IL13RA1, LLPH, USP46, CRLS1, RYBP, SNRPB, MAPRE2, ZNF503, CSNK1A1, F11R, RASAL2, MTF2, YME1L1, HCFC2, RHOQ, GTF2B, ENAH, SEC23IP, GRK3, TSC22D3, HSPA5, ITGB5, ZNF292, IMPACT, RAD18, ZCCHC14, PGK1, JPT1, UAP1, SLC35A3, TMEM50B, TM4SF1, CREBZF, UBE2W, ELAPOR1, KPNA2, CACNA2D1, PPP6C, CLSTN2, TM9SF3, CYB5R4, CYB5B, RNF138

Column: Supplementary_Data2.xlsx-hsa-miR-506-3p-Unnamed_0
Caption: compared with healthy tissues. The DEGs potentially regulated by these miRNAs are listed in **Table SII**  Supporting Data
Genes (407): FBRSL1, FBXO28, JAM2, SSR1, PALLD, PLEKHA6, GPAT3, ZBTB20, ITFG1, MPZL1, COL4A1, SLC7A8, CEP68, CSTF2, SLBP, ARFGEF2, MYO10, AP3M1, MAP7, CDC6, TMEM267, GMCL1, KIF2A, AGO3, COPZ1, NXT2, DENR, SLC16A1, ZNF706, KLHL42, TSHZ2, C3orf38, OSBPL11, CNN3, TCF3, SSH1, MCUR1, AHNAK, CREB1, SLC44A1, SORD, ST8SIA1, OXSR1, CYLD, NR1D2, ZBTB38, UBE2B, RALA, EDC3, ATP7A, AKIRIN1, FOXK2, NEK6, E2F6, AMOTL1, CD164, IRF2BP2, SELENOI, RNF213, ZNF318, ELOC, AKT1S1, STT3A, RXRA, SDAD1, ARF6, CHD1, CBX5, DCHS1, TRIM9, LCLAT1, SKIC3, MBOAT2, MTDH, ZBTB16, ARFIP1, ELOVL5, MFSD6, RAB14, OIP5, AIDA, FAM20B, ATRX, ZNF292, LIMCH1, DONSON, SCN4B, NUFIP2, RPS6KB1, WAPL, RYK, BPNT2, BICD1, UBA6, PDE2A, SLC71A1, ABHD17C, BLOC1S6, STEAP2, PDCD10, DUSP6, IDE, EXOSC2, VAMP3, PTBP3, ESRP1, PNPLA2, DESI1, PCCB, C4orf46, CTDSP1, SUGT1, SPRY2, EFNA5, GGA2, MITF, GOLGA8N, G3BP1, ATP6V0A2, NR3C2, PDE7A, HMGA1, CCDC117, ARIH1, CDK6, CCT5, PPM1A, LARP1, TACC2, TBC1D5, RBMS1, SIGMAR1, GDAP2, VPS13A, PDGFA, KRAS, STARD4, CDC27, CDK4, PLEKHH1, SLC40A1, ATL3, CCL2, WDFY1, FSTL1, EFCAB14, PBX3, C1GALT1, RAB10, SLC50A1, LIPE, SLAIN2, SEC61A2, GOLT1B, KDELR2, AGFG1, ZCCHC14, KDM5A, B4GALT6, OSBP, PEA15, AMMECR1, TIPRL, HEATR1, ELL2, PRRC1, TENT2, STAT3, UBE2V2, OSBPL3, JPH1, PRICKLE2, PTER, LOX, ANXA7, TMEM45A, PEG3, TACC1, RHOU, MACF1, METTL13, CDK12, BCL2L11, SOS1, PSEN1, DESI2, SFT2D2, RSRC2, TAB2, HIC1, QKI, SERP1, PAPOLG, NAB1, ZNF503, OGFRL1, ECE1, ACOX1, GCH1, IQGAP1, FOXQ1, GLI3, PTGFRN, NFIC, PAPSS2, P4HA1, TTL, ATP6V1G1, DNASE2, UBE2W, SOCS3, BCAT1, TMED8, BICC1, ABHD3, ARPP19, HIPK2, EBF1, TMEM178A, PLAGL2, DAP, NEMP1, DCTN4, ATF7IP, MAGT1, ISG20L2, ETNK1, THEM6, FEM1B, CHMP2B, ZBED4, EIF3J, DYM, YIPF6, THRB, MAP3K3, ACVR2A, HIPK1, TJP1, CEBPG, KDM1B, FAM219B, RHOQ, FBXL7, PLXNA3, EBF3, ACTB, STRN, ZCCHC24, TSN, NANP, DENND11, CEP152, ZNF652, CERS2, LCP1, RELA, ZFP36L2, SLC71A2, SLC31A1, DCUN1D5, TFDP2, RCOR1, SEC63, MAP1B, PPM1F, MARK1, RALGPS2, HAPSTR1, TGFBR3, THUMPD3, PDE3B, NHSL2, DYRK2, CSTF3, CREBRF, TOR3A, IL17RD, SMCHD1, UBE2G2, PLOD2, BEND3, SPRY1, VDAC3, USP24, TIA1, NFIA, CACNA2D1, AP1G1, VANGL1, COL12A1, MTF2, SETBP1, ETV1, USP48, ERMP1, CPS1, GIT2, FAM199X, TMEM181, TRAM2, CMTM6, SPAG9, KLF6, MAN2A1, FAR1, CASK, NFIX, RRP36, HLF, NUP58, SLC27A1, ALCAM, LMNB1, SERTAD4, SURF4, TXLNA, TMEM168, ZBTB7C, CCDC50, CBFB, SGSM2, EDNRB, ZNF148, ADGRA2, SLK, PPARA, FRS2, SPTLC2, WSB2, ARG2, RAB27A, VANGL2, CTDSPL, ALDH6A1, NAMPT, SMARCC1, LARP4B, CXADR, RAI14, SBK1, MYZAP, JADE1, PGM2, ARHGDIA, FKBP1B, C21orf91, CEP350, LIMA1, MAP2K4, UGT8, STAG2, RAP2A, SP1, ESYT2, POGK, CDC73, TRPS1, MYNN, AP1M2, ITPR3, SDC2, CISD2, MYRIP, F11R, AGPS, USO1, PIGM, PIK3C2A, NDFIP2, DPH3, PLEKHF2, DEPDC1, TUBG1, EZH2, SUB1, TMEM248, RAP2B, RAB2A, MCM10, MAPRE1, QSER1, GPR137B, RRBP1, VMP1, CDH11, MYO5A, RYBP, PRPF40A, MAPK14, IGF2R, NDFIP1, NFIB, COTL1, ICMT, RASAL2, BACE1, USP14, PRKX, PTPN12, PIK3CA, UTP4, ANP32E, SAR1B, CERT1, LPP, DICER1

Column: Supplementary_Data2.xlsx-hsa-miR-124-3p-Unnamed_0
Caption: compared with healthy tissues. The DEGs potentially regulated by these miRNAs are listed in **Table SII**  Supporting Data
Genes (630): SPAG9, DGAT2, MIB1, SPRY1, WSB2, ATRX, AKIRIN1, ZFP36L2, SLC16A1, CREBRF, AMMECR1, SYPL1, MYZAP, ECE1, GDAP2, EAF1, LIPE, ITGB1, APH1B, RHOA, TIPRL, SEC63, CHD7, DENR, E2F6, RPS6KB1, DNMT3B, GSN, GPR137B, G3BP1, CAPNS1, ITFG1, MAP2K4, NIPBL, F11R, NUDCD2, STRN, RCOR1, ARF6, PPM1F, RBM12, ELOVL5, SDC2, FIGN, RAP2B, CEP152, SSR1, DSG2, SYNPO2, GAPVD1, KLF6, MTF2, DYM, SGSM2, SCN4B, RSRC2, TET3, PTER, STARD4, PCCB, OXSR1, G3BP2, SLC50A1, AP1M2, BPNT2, RASAL2, GGA2, USP14, NAP1L5, CYLD, ARG2, STEAP3, FSTL1, SLC35A3, CEP350, PDE7A, TFDP2, TGFBR3, E2F3, ECI2, ANP32E, NUP210, LIMCH1, N4BP1, AR, HIVEP1, RAB11FIP1, DENND11, COL4A1, CLIP3, IRF1, BICD1, TFRC, DESI2, TMEM178A, ETNK1, SLC71A2, RYK, RNF213, PNPLA2, FOXK2, RAB29, BCL6, NR1D2, DYRK2, DESI1, CSTF2, CLIP1, ZNF503, SAR1B, BLOC1S6, TRAM2, SLC27A1, RAB27A, LARP4B, RAI14, SDF2L1, FKBP1B, ZBED4, KDELR2, NANP, VANGL1, RAD54B, TMEM50B, C1GALT1, PHF19, PRPF40A, OSBPL3, CDK4, FAM199X, SERTAD4, ALDH6A1, TUBG1, CERT1, TRPS1, GNG2, PRPS1, DCUN1D1, CYBRD1, SH3KBP1, CTDSP1, IQGAP1, CSTF3, CEP43, DAP, DHX36, MAT2A, MAP7, SLC44A1, TMEM267, UBE2V2, ALCAM, TMEM45A, GOLGA8N, ELL2, RCAN1, MTDH, ZBTB20, NHSL2, SLC17A5, RASD2, PTBP3, ASF1A, AP3M1, RB1CC1, PRRC1, JPH1, PEA15, GNAI1, FBXL7, ATF7IP, ZNF706, CLEC14A, C3orf38, MAP1B, ACOX1, SLC25A39, SLC29A1, CEBPG, GLI3, METTL13, GNAI3, SPTLC2, EIF3J, LARP1, EXOSC2, ZNF451, SBK1, TAOK1, DICER1, SGPL1, KIF13B, KPNA3, NAMPT, HTATIP2, BID, SPRY2, SLC31A1, UTP4, PLXNA3, OSBPL11, TRMT6, FAM219B, AKT1S1, ATL3, PUS7, CNKSR3, PPARA, ITGA7, NIPA1, POGK, CCL2, MACF1, DCLRE1C, MYRIP, SLC7A2, CDK6, AIDA, SHC1, RAB14, PHIP, SLC44A2, WDFY3, FEM1B, CISD2, STAG2, SETBP1, FXR1, BICC1, NUP58, HIPK2, PLP2, PDGFA, ZCCHC14, LOX, CREB1, VDAC3, DNASE2, FMR1, UBE2I, SELENOI, ZXDC, CDCA7, MITF, OSBP, TMEM168, HOXA5, RDH10, RAP2A, CCDC117, SBNO2, SURF4, ENAH, NPAT, TMEM248, YME1L1, ZNF292, EFNA5, VAMP4, SFT2D2, SEMA5A, CTDSPL, YTHDF3, GPAM, PAPOLG, CBX2, YIPF6, KCTD5, NEMP1, PRICKLE2, SKIC3, ARRB1, ENY2, PLEKHF2, AGFG1, SOCS3, MAPKAPK2, OIP5, UBE2W, RXRA, CNOT11, PTGFRN, FAM76A, KDM1B, SEC22C, PIK3CA, TMEM181, ACVR2A, ANXA7, ARIH1, NR3C2, RNF19A, ABHD17C, PBX3, ARHGDIA, TJP1, CERS2, ZBTB38, MXD1, FOSL2, EBF1, CPNE3, ZFAND3, AMOTL1, EFCAB14, INO80C, GSK3B, KIF2A, ADAM19, ZCCHC24, LCP1, KLHL42, RRBP1, ST8SIA1, GMCL1, BCL2L13, MYO10, CPD, KPNA4, BACE1, PCDH19, DUSP6, ITSN2, CCDC50, USO1, CDC73, PARP9, ELOC, SHC4, PAPSS2, JADE1, PGM2, CAV1, ADGRA2, ANXA4, CDH11, CLDND1, GALNT10, UBE2G2, ABCA1, ESRP1, COTL1, QKI, VAMP7, P4HA1, GRB2, GNAL, SLC71A1, CDC6, MYH11, AGPAT5, USP24, GFPT2, ARFGEF2, MAGT1, TTL, GRSF1, NRAS, ICMT, STT3A, GPD2, NDFIP1, DCAF7, LMNB1, WAPL, EDNRB, FAM20B, UHMK1, OVOL1, CTSZ, SP1, STEAP2, AK2, KLF15, PALLD, STK38, PDE2A, TAB2, DONSON, RAPH1, NAA15, SLC7A1, ARFIP1, EBF3, CMTM6, SLBP, RELA, RNF114, LMO4, DHDDS, LIMA1, SYNCRIP, IRF2BP2, JAM2, KDM5A, SH3GLB1, KPNA1, HMGA1, USP38, SLC25A37, RALA, VCAN, THRB, UBE2G1, CPS1, THUMPD3, TMEM245, PIGM, MBOAT2, NAB1, RAB10, SDAD1, ORC2, MAP3K3, RYBP, COPZ1, ISG20L2, ASPNAT, ANKIB1, SPPL2A, CSPP1, PCDH17, USP48, DCUN1D5, AGPS, PLEC, FBXO28, SLC33A1, SLF2, WDFY1, TBC1D5, RHOQ, ITGA3, EZH2, VAMP3, ZNF318, GMFB, ICE2, SMCHD1, ELF3, ARPP19, GIT2, SUV39H2, NFIA, LAD1, CCDC71L, B4GALT6, UPF3B, CEP68, DAPK1, SUB1, CD164, PDE3B, AP1G1, PLEKHA6, ETV1, NXT2, ACADVL, SOCS5, UBE2B, FGD5, SLC7A8, TXLNA, HLF, USP1, DDA1, ZNF652, HS2ST1, PPIF, MCM10, STAT3, ATP6V1G1, SPTLC1, DCTN4, TACC1, TMED8, RBMS1, BCAT1, C4orf46, FMNL2, C21orf91, PIK3C2A, FAM174B, MAPK14, RAB2A, PSEN1, E2F5, COL12A1, LPP, PLEKHH1, SLAIN2, PEG3, SLC40A1, TXNRD1, ABHD3, FRS2, PRDM2, VMP1, RALGPS2, ZBTB7C, RAB22A, SVIP, DAAM2, BCL2L11, PLOD2, ZDHHC2, WDR48, VPS13A, RHOU, TIA1, SLC9D1, PGM2L1, WNK1, CACNA2D1, C1orf21, SIK1, BEND3, NEK6, CDC27, SEC61A2, TCF3, TSHZ2, ATP6V0A2, NDFIP2, GPAT3, SNX2, HIC1, NFIC, IMPACT, PTPN11, FAR1, RAP1A, CHD1, ZBTB16, DDX3X, ACTB, NRG2, IDE, CNIH4, IGF2R, THEM6, TRIM9, USP47, UGT8, ITPR3, SMCO4, NFIX, CNOT1, STK26, CXADR, CALU, DPY19L4, CDK12, CACUL1, UBR7, VANGL2, XPO5, SLK, DCHS1, TENT2, NUFIP2, SOS1, PHKA1, GOLT1B, BAG5, ZNF148, PALM, TOR3A, CDCP1, MDK, MFSD6, PTPN12, SORD, MPZL1, QSER1, MAPRE1, HAPSTR1, PAFAH1B1, PRKX, ERMP1, KIF26B, PDCD10, SUGT1, IL17RD, PLAGL2, CNN3, FBRSL1, ABL2, DPH3, ST3GAL1, TSN, TFCP2L1, CBX5, LCLAT1, CCT5, NFIB, CBFB, HIPK1, OGFRL1, HEATR1, MAPK1, DEPDC1, MARK1, MSL2, CASK, BICD2, MYO5A, PPM1A, TACC2, KRAS, AHNAK, MYNN, RRP36, ESYT2, SIGMAR1, SSH1, CHMP2B, MCUR1, PDE4B, SMARCC1, MAN2A1, SERP1, ATP7A, FOXQ1, EDC3, KPNB1, UBA6, AGO3, GCH1, VPS35
